Source: Rummagene, which extracts columns of genes from supplementary tables. Genes are given as human symbols even where the study used another organism, and not in the table's order.

Genes (8): HMX1, C2, C12orf57, C3, C6, C5, C7, C4A
Column: e-71-00o21.pdf-2-Unnamed_0

Paper: PMC4331881
